Paper: PMC11431966
Source: Rummagene, which extracts columns of genes from supplementary tables. Genes are given as human symbols even where the study used another organism, and not in the table's order.

Column: ijms-25-10019.nxml-Table_1-Treatment_Group
Genes (13): PRMT8, PPP1R13L, MT1E, GPR50, CDH6, PREX1, LRP4, CDC42BPG, NTNG2, AEBP1, RASGRF2, SOX3, PCSK9
